Paper: PMC3776994
Gene lists read by software from the paper's tables and supplementary files (Rummagene). Names were converted to human gene symbols, whatever the organism studied; row order is not kept.

Column: bjc2013484x6.doc-0-Gene
Caption: Click here for additional data file
Genes (7): P2RY14 P2RY12 P2RY2 P2RY4 P2RY13 P2RY6 P2RY1
